Paper: PMC7769845
Gene lists read by software from the paper's tables and supplementary files (Rummagene). Names were converted to human gene symbols, whatever the organism studied; row order is not kept.

Column: Table_3.XLSX-RFP_Mouse_cells-symbol_Human; Table_3.XLSX-RFP_HEK-293_cell-Gene
Caption: 1,950 genes between mouse BMDCs and human HEK-293 cells have been used for analysis (**Supplementary Table 3**)  Click here for additional data file
Genes (1950): AAAS AAK1 AAMP ABCB7 ABCC4 ABCD3 ABCF2 ABCF3 ABHD12 ABHD5 ABR ACAA2 ACACA ACAD9 ACADL ACADM ACADSB ACAP2 ACAT1 ACAT2 ACBD3 ACBD5 ACIN1 ACO1 ACO2 ACOT9 ACOX1 ACP1 ACSF2 ACSL3 ACTN1 ACTN4 ACTR2 ACTR3 ACY1 ADAM10 ADAM17 ADAR ADD1 ADI1 ADK ADNP ADO ADPGK ADRM1 ADSL AEN AFG2A AFG3L2 AFTPH AGA AGFG2 AGL AGPAT4 AGPS AHCY AHCYL1 AIFM1 AIMP1 AIP AK2 AKAP11 AKAP8 AKAP9 AKIRIN2 AKT1 AKT2 ALAD ALCAM ALDH2 ALDH7A1 ALDH9A1 ALDOA ALG3 ALKBH5 AMFR ANAPC1 ANAPC2 ANAPC4 ANAPC7 ANKHD1 ANKIB1 ANKMY2 ANKRD11 ANKRD13A ANKRD17 ANKRD52 ANLN ANO6 ANP32A ANP32B ANXA4 ANXA5 ANXA6 AP1B1 AP1G1 AP1S1 AP2A2 AP2B1 AP2M1 AP2S1 AP3D1 AP3M1 AP4B1 APAF1 APBB2 APOOL APPBP2 APPL1 AQR ARAP1 ARF4 ARF6 ARFGAP2 ARFGAP3 ARGLU1 ARHGAP10 ARHGAP5 ARHGDIA ARHGEF2 ARID1A ARL1 ARL8A ARL8B ARPC2 ARPC4 ARPP19 ARSB ASAH1 ASB6 ASCC3 ASF1B ASH1L ASH2L ASL ASPH ASPSCR1 ATAD1 ATAD2 ATF7 ATF7IP ATG2B ATG4B ATIC ATL2 ATL3 ATM ATOX1 ATP13A1 ATP1A1 ATP1B3 ATP2A2 ATP6AP1 ATP6AP2 ATP6V0A1 ATP6V0D1 ATP6V1A ATP6V1C1 ATP6V1F ATR ATXN10 ATXN2L AUH AUP1 AURKA AURKB AVL9 B2M BAIAP2 BAK1 BANF1 BAX BCAP31 BCL2L1 BCL2L13 BIN1 BIRC5 BIRC6 BLMH BLOC1S1 BLTP3B BLVRB BMP2K BMS1 BPNT2 BPTF BRCC3 BRD3 BRI3BP BSG BST2 BTF3 BUB1B BUB3 BYSL CAD CALM1 CALM2 CALM3 CALR CAND1 CANX CAPG CAPN1 CAPN2 CAPNS1 CAPRIN1 CAPZB CASC3 CASP3 CASP7 CASP8 CAST CAT CAV1 CBFB CBL CC2D1A CCDC124 CCDC9 CCND1 CCNH CCNT1 CCS CCT2 CCT3 CCT8 CD151 CD2BP2 CD44 CD81 CD9 CDC123 CDC23 CDC27 CDC37 CDC40 CDC42BPB CDC73 CDIPT CDK2 CDK4 CDK5 CDK5RAP2 CDK6 CDK9 CEBPB CEBPZ CELF1 CELF2 CEP170 CEP55 CEPT1 CETN2 CGGBP1 CHCHD3 CHD1 CHD8 CHKA CHKB CHM CHMP1A CHMP1B CHMP2A CHMP4B CHUK CIAO1 CIAPIN1 CISD1 CKAP2 CKAP4 CKAP5 CKS2 CLCC1 CLINT1 CLK1 CLK3 CLNS1A CLP1 CLPP CLPTM1 CLTA CLTB CLTC CMPK1 CMTM7 CNDP2 CNIH4 CNN2 CNOT10 CNOT2 CNOT3 CNOT8 CNPY2 CNPY3 COASY COG1 COG2 COG8 COMMD10 COMMD2 COMMD3 COMMD8 COMMD9 COMTD1 COPA COPB1 COPB2 COPG2 COPS3 COPS4 COPS5 COPS6 COPS8 COQ5 COQ7 COQ9 CORO1B COTL1 COX15 COX4I1 COX5A COX5B COX6B1 COX6C COX7A2 COX7C COXFA4 CPD CPPED1 CPSF2 CPSF3 CPSF6 CPT1A CPT2 CRAT CREB1 CREG1 CRNKL1 CROT CRTAP CRYZL1 CSE1L CSNK1A1 CSNK1D CSNK2A1 CSRP1 CST3 CSTB CSTF1 CSTF2 CSTF2T CSTF3 CTBP2 CTCF CTDP1 CTNNA1 CTNNB1 CTNNBL1 CTNND1 CTSA CTSD CTSL CTSZ CTTNBP2NL CUL1 CUL2 CUL4B CUTA CUX1 CWC15 CWC22 CYB5B CYB5R1 CYB5R3 CYC1 CYLD CYP20A1 DAD1 DAP3 DAPK3 DBI DCK DCP1A DCPS DCTN4 DCTN6 DCTPP1 DCUN1D5 DDB1 DDI2 DDOST DDRGK1 DDT DDX1 DDX10 DDX17 DDX18 DDX20 DDX24 DDX27 DDX31 DDX3X DDX41 DDX42 DDX47 DDX52 DDX54 DDX6 DEGS1 DENND4A DENR DERA DERL1 DGCR8 DGUOK DHCR24 DHPS DHRS7 DHX16 DHX29 DHX33 DHX37 DHX38 DHX8 DHX9 DIABLO DICER1 DIDO1 DIP2A DKC1 DLAT DLGAP5 DMAP1 DNA2 DNAJA1 DNAJA2 DNAJA3 DNAJB1 DNAJB11 DNAJB12 DNAJB6 DNAJC13 DNAJC3 DNAJC9 DNMT1 DNPEP DNTTIP2 DOCK1 DOCK11 DOHH DOK1 DPM1 DPM3 DPP3 DPP9 DPYSL2 DR1 DRAP1 DTYMK DUS1L DUT DVL2 DYNC1H1 DYNC1LI1 DYNLL1 EBNA1BP2 EBP ECM1 ECT2 EDC3 EDF1 EEA1 EED EEF1B2 EEF1E1 EEF1G EFHD2 EFR3A EHBP1L1 EHD4 EHMT1 EIF1 EIF1AX EIF1B EIF2A EIF2B3 EIF2B5 EIF2S1 EIF2S2 EIF3A EIF3B EIF3E EIF3H EIF3I EIF3K EIF3L EIF4A1 EIF4A2 EIF4E EIF4E2 EIF4G1 EIF4G2 EIF4H EIF5 EIF5B ELAC2 ELL ELOVL1 ELOVL5 ELP3 EMB EMD EML4 ENO1 ENY2 EP300 EPHX1 EPS8 ERAP1 ERCC4 ERCC6L ERGIC1 ERGIC3 ERH ERLIN2 ERMP1 ERP29 ERP44 ESD ESF1 ESYT1 ETF1 ETFA ETFB ETFDH ETHE1 ETNK1 ETV6 EVI5 EXOC3 EXOC4 EXOC5 EXOC7 EXOSC10 EXOSC3 EXOSC7 EXOSC9 EYA3 EZR FAABTP FADS2 FAF1 FAM111A FAM162A FAM32A FAM3A FAM50A FARSA FARSB FBL FBXO22 FBXO28 FBXO38 FCHO2 FEM1B FEN1 FEZ2 FGFR1OP2 FHOD1 FIBP FILIP1L FIP1L1 FKBP11 FKBP2 FKBP3 FKBP4 FKBP8 FLI1 FLII FLNA FLOT1 FNDC3B FNTA FOXK1 FRG1 FRMD8 FRYL FSCN1 FTH1 FTO FTSJ3 FUBP1 FUBP3 FUNDC1 FXR1 FYRD1 GABARAP GABARAPL1 GAK GALK1 GALK2 GALNT10 GALNT2 GAMT GANAB GART GATAD2A GATAD2B GBE1 GBF1 GCC2 GCLC GDI1 GDI2 GFM1 GFPT1 GGA1 GGA2 GIGYF2 GLB1 GLG1 GLO1 GLOD4 GLRX3 GLRX5 GLT8D1 GLTP GLUD1 GMDS GMPPA GNA13 GNAI2 GNAS GNB1 GNB2 GNE GNG12 GNL1 GNL3 GNS GOLGA2 GOLGA4 GOLGA7 GOLM1 GOLPH3 GOLPH3L GOPC GORASP2 GOSR1 GOT2 GPATCH8 GPC1 GPD1L GPD2 GPHN GPN1 GPS2 GPX1 GPX4 GRAMD4 GRHPR GRK6 GRPEL1 GSK3B GSN GSS GSTM2 GSTO1 GSTP1 GTF2A1 GTF2B GTF2E1 GTF2H5 GTF3C1 GTF3C3 GTF3C4 GTF3C5 GTPBP1 GTPBP4 GTSE1 GUK1 GUSB GYS1 HACL2 HADH HADHA HAGH HAUS4 HAUS5 HAX1 HCFC1 HDAC4 HDAC6 HDGF HDLBP HEATR3 HEATR5B HECTD3 HELLS HERC1 HERC2 HERC4 HEXIM1 HGS HIBADH HIGD2A HINT1 HIP1 HIRIP3 HK1 HMBS HMGA1 HMGB2 HMGCL HMOX1 HNRNPA0 HNRNPA2B1 HNRNPAB HNRNPD HNRNPM HNRNPU HNRNPUL1 HOMER3 HPCAL1 HS1BP3 HSD17B10 HSD17B11 HSD17B12 HSP90AA1 HSP90AB1 HSP90B1 HSPA4 HSPA4L HSPA5 HSPA8 HSPA9 HSPBP1 HSPH1 HTATIP2 HTATSF1 HUWE1 HYOU1 IARS2 IBTK IDH2 IDH3A IFI35 IFITM2 IFRD1 IGF2R IK ILK IMMT IMP3 IMP4 IMPA1 IMPA2 IMPACT INPP5F INPPL1 INTS1 INTS12 INTS2 INTS3 INTS4 INTS5 INTS6 INTS7 IPO5 IPO8 IPO9 IQGAP3 IRF2BP1 IRF2BP2 IRS2 ISOC1 ISY1 ITGAV ITGB1 ITGB5 ITPR1 ITPR3 IVD JAGN1 JMJD1C JUNB JUP KATNA1 KCNAB2 KDELR1 KDELR2 KDM2A KDM3A KDM5C KIDINS220 KIF11 KIF14 KIF18B KIF1B KIF1C KIF20A KIF20B KIF22 KIF23 KIF2C KIFAP3 KLC1 KLC4 KLF13 KLHL9 KPNA1 KPNB1 KRI1 KRTCAP2 LACTB2 LAMC1 LAMP1 LAMP2 LAP3 LAPTM4A LARP1 LARP4 LARP7 LAS1L LASP1 LATS1 LDHA LDLR LDLRAP1 LEMD2 LETM1 LGALS1 LIG1 LIMA1 LIN7C LMAN1 LMAN2 LMAN2L LMNA LMNB1 LONP1 LPCAT1 LPGAT1 LRCH3 LRP1 LRPPRC LRRC47 LRRC8A LRRC8C LRRFIP2 LRRK2 LRWD1 LSM14A LSM4 LSS LTA4H LUZP1 LXN LY75 MAD2L1BP MAGT1 MAK16 MAN1B1 MAN2A1 MAN2B2 MAOA MAP2K1 MAP2K2 MAP2K3 MAP2K7 MAP3K7 MAP4K4 MAPK14 MAPK3 MAPKAP1 MAPKAPK2 MAPRE1 MARK2 MASTL MAT2B MATR3 MBD2 MBD3 MBNL2 MBOAT7 MCM2 MCM3AP MCM4 MCTS1 MDC1 MDH1 MDH2 MDM2 ME2 MECR MED1 MED10 MED11 MED12 MED14 MED17 MED21 MED22 MED24 MED28 MELK MEPCE METAP2 MFF MFN1 MFN2 MGA MGAT2 MGST1 MID1IP1 MIF MINK1 MKLN1 MLEC MLF2 MLKL MNAT1 MNT MOGS MORC3 MOV10 MPHOSPH10 MPP1 MPRIP MPST MR1 MRPL10 MRPL11 MRPL13 MRPL14 MRPL15 MRPL16 MRPL17 MRPL22 MRPL24 MRPL28 MRPL32 MRPL33 MRPL41 MRPL43 MRPL44 MRPL45 MRPL51 MRPL52 MRPL55 MRPL9 MRPS14 MRPS15 MRPS18B MRPS2 MRPS21 MRPS22 MRPS23 MRPS24 MRPS25 MRPS27 MRPS30 MRPS5 MRPS7 MRPS9 MSH2 MSH6 MSN MTAP MTCH2 MTHFD1 MTHFD2 MTM1 MTMR3 MTPN MTR MTX2 MVD MVP MYADM MYD88 MYL6 MYO18A MYO1C MYO1E MYO5A NAB2 NACA NACC1 NAE1 NAF1 NANS NAP1L1 NAP1L4 NAPA NAPG NASP NAT10 NCAPD2 NCAPG NCAPH2 NCBP1 NCKIPSD NCLN NCOA2 NCOA3 NCOR1 NCOR2 NCSTN NDC80 NDE1 NDRG1 NDUFA12 NDUFA2 NDUFA3 NDUFA6 NDUFA7 NDUFA8 NDUFA9 NDUFB11 NDUFB5 NDUFB7 NDUFB8 NDUFC2 NDUFS1 NDUFS4 NDUFS5 NDUFS6 NDUFS7 NDUFS8 NDUFV1 NDUFV2 NECAP1 NEDD1 NEDD4L NEK9 NFAT5 NFIC NFKB2 NFS1 NGDN NHP2 NIF3L1 NIP7 NISCH NIT1 NLN NMD3 NME1 NME2 NOB1 NOC4L NOL11 NOL6 NOL7 NOL8 NOL9 NOM1 NOP10 NOP14 NOP16 NOP56 NOSIP NOTCH2 NQO2 NR3C1 NRBP1 NRF1 NSDHL NSMCE1 NSMCE4A NSUN2 NT5C NT5C2 NUB1 NUBP2 NUCB1 NUCLEOLIN NUDCD1 NUDCD3 NUDT16L1 NUDT21 NUFIP2 NUMA1 NUP153 NUP155 NUP160 NUP188 NUP214 NUP37 NUP50 NUP54 NUP62 NUP88 NUP93 NUTF2 NVL NXT1 OAT OCIAD1 ODC1 OGDH OGFR OGT OPA1 ORC4 ORC5 ORC6 ORMDL2 OSBPL11 OSBPL2 OSBPL8 OSBPL9 OTUD4 OXA1L OXCT1 OXR1 OXSR1 P4HB PABPC1 PABPC4 PACS1 PACSIN2 PAICS PAIP2 PALLD PANK4 PAPOLA PARK7 PARP1 PARP12 PARP2 PBK PCBD2 PCBP1 PCBP2 PCDH7 PCF11 PCK2 PCM1 PCNA PCNT PCYOX1 PCYOX1L PCYT1A PCYT2 PDCD10 PDCD5 PDCD6IP PDCL PDE12 PDE4DIP PDHA1 PDIA3 PDIA4 PDK1 PDK3 PDLIM2 PDPK1 PDS5B PDXK PDZD8 PEBP1 PELP1 PEPD PES1 PEX19 PEX5 PFAS PFDN4 PFDN5 PFKP PFN1 PGD PGK1 PGLS PGM1 PGM2 PGM3 PGP PGRMC2 PGS1 PHAX PHB1 PHF10 PHF23 PHF5A PHGDH PHIP PHLDA3 PI4K2A PI4KB PIAS1 PIGK PIGS PIGT PIGU PIK3C2A PIK3CB PIK3R1 PIP5K1A PITPNA PITRM1 PLAA PLAU PLBD2 PLCB3 PLCG1 PLD3 PLEKHG3 PLEKHO2 PLK2 PLOD1 PLOD3 PLSCR1 PLXNA1 PLXNB2 PMF1 PML PMPCB PNKP PNP PNPT1 POFUT1 POFUT2 POGZ POLA1 POLD1 POLD2 POLD3 POLDIP2 POLDIP3 POLE POLR1A POLR1C POLR1D POLR1F POLR2A POLR2B POLR2C POLR2E POLR2G POLR3A POLR3B POM121 POMP POP4 POR PPA1 PPA2 PPAT PPFIBP1 PPIC PPIF PPIG PPIH PPIL1 PPIL2 PPIL4 PPM1G PPP1CA PPP1R10 PPP1R11 PPP1R12C PPP1R2 PPP1R7 PPP2R2A PPP2R5A PPP2R5D PPP3CA PPP3R1 PPP4R2 PPP5C PPP6C PPT1 PPWD1 PQBP1 PRC1 PRCC PRDX1 PRDX2 PRDX3 PRDX4 PRDX5 PRDX6 PREB PREP PREPL PRIM1 PRIM2 PRKAA1 PRKACA PRKACB PRKAR1A PRKAR2A PRKCSH PROCR PRP4K PRPF19 PRPF31 PRPF38A PRPF38B PRPF4 PRPF6 PRPF8 PRPS1 PRPS2 PRPSAP1 PRPSAP2 PSAP PSEN1 PSEN2 PSMA1 PSMA2 PSMA3 PSMA4 PSMA6 PSMA7 PSMB1 PSMB10 PSMB2 PSMB3 PSMB4 PSMB6 PSMC4 PSMC5 PSMD13 PSMD14 PSMD3 PSMD8 PSMD9 PSME1 PSME2 PSME3 PSMF1 PSMG1 PSMG2 PSPC1 PTBP1 PTCD1 PTCD2 PTGES2 PTGFRN PTGR1 PTGR3 PTMS PTP4A2 PTPN12 PTPN2 PTPN23 PTPN9 PTPRA PTRH2 PTTG1IP PUM1 PUM2 PURA PURB PUS1 PUS10 PWP1 PWP2 PYCR2 PYGB QDPR QRICH1 RAB18 RAB31 RAB32 RAB3GAP1 RAB3GAP2 RAB5A RAB5B RAB5C RAB8A RAB8B RABGAP1 RABGEF1 RABGGTA RABGGTB RACGAP1 RAD23B RAD50 RAD51 RAD54L RAE1 RAF1 RALA RALY RAN RANBP9 RANGAP1 RAPGEF1 RAPGEF2 RASA3 RAVER1 RBBP4 RBBP5 RBBP6 RBBP7 RBL1 RBM10 RBM19 RBM22 RBM28 RBM3 RBM33 RBM42 RBM5 RBM6 RBM7 RBPJ RBX1 RCC1 RCN2 RCOR1 RDX REEP3 REEP5 RELA RER1 REXO2 REXO4 RFC1 RFC3 RFC4 RHEB RHOA RHOB RHOC RICTOR RIF1 RIOK1 RIOK2 RIPK1 RNASEH2A RNASEH2C RNF114 RNF2 RNF20 RNH1 RNPEP ROMO1 RPA1 RPAP1 RPE RPIA RPL13A RPL18 RPL22L1 RPL26 RPL27A RPL30 RPL32 RPL8 RPLP1 RPN1 RPRD1B RPRD2 RPS11 RPS14 RPS15 RPS15A RPS16 RPS19 RPS20 RPS21 RPS24 RPS26 RPS27L RPS29 RPS5 RPS6KA1 RPS6KA4 RPS6KC1 RPS8 RPS9 RPTOR RPUSD4 RRAGA RRAS RRM1 RRM2 RRP1 RRS1 RSF1 RSRC2 RSU1 RTN3 RTN4 RUFY1 RUVBL1 RUVBL2 RWDD1 S100A11 S100A13 S100A4 SAMHD1 SAMM50 SAP30 SAP30BP SART1 SBDS SBF1 SBNO1 SCAF1 SCAMP2 SCFD2 SCP2 SCPEP1 SCRIB SCYL1 SDAD1 SDC1 SDCBP SDF2L1 SDF4 SDHA SDHB SEC11A SEC13 SEC16A SEC23A SEC23B SEC23IP SEC24D SEC31A SEC61A1 SEC61B SEC62 SEL1L SEPHS1 SERBP1 SET SETD1A SETD2 SETD3 SETDB1 SF1 SF3A1 SF3A3 SF3B1 SF3B2 SF3B4 SFPQ SGTA SH3GL1 SH3GLB1 SH3KBP1 SHC1 SHCBP1 SHMT2 SIGMAR1 SIN3A SIN3B SKIC2 SLC16A1 SLC25A1 SLC25A10 SLC25A11 SLC25A12 SLC25A13 SLC25A17 SLC25A20 SLC25A22 SLC25A3 SLC25A5 SLC33A1 SLC35B1 SLC38A1 SLC38A2 SLC39A11 SLC39A7 SLC44A2 SLC4A1AP SLC4A7 SLC6A6 SLC7A1 SLC7A5 SLIRP SMAD2 SMAD4 SMAP1 SMARCA4 SMARCAD1 SMARCB1 SMARCC1 SMARCC2 SMARCE1 SMC1A SMC5 SMC6 SMCHD1 SMCR8 SMG1 SMG6 SMG7 SMG8 SMNDC1 SMS SNAP23 SNAP29 SNRNP200 SNRNP70 SNRPB SNRPC SNRPD2 SNRPD3 SNTB2 SNX1 SNX17 SNX18 SNX3 SNX4 SNX5 SOAT1 SOD1 SOD2 SOS1 SPAG5 SPAG7 SPAG9 SPAST SPCS3 SPECC1 SPECC1L SPEN SPG21 SPIN1 SPR SPTLC2 SRA1 SRI SRP14 SRP72 SRPK1 SRPRB SRRT SSBP1 SSBP4 SSR3 SSRP1 ST13 STAG1 STAM STAM2 STAMBP STAT1 STAT3 STAU1 STEAP3 STIM1 STIP1 STK10 STK38 STK4 STOM STOML2 STRN STRN4 STT3A STUB1 STX12 SUB1 SUCLA2 SUCLG1 SUGT1 SUMF1 SUMO1 SUMO3 SUN2 SURF1 SURF6 SUZ12 SWAP70 SYMPK SYNE2 SYNGR2 SYNJ1 SYNJ2 SYVN1 TAF10 TAF9 TAGLN2 TALDO1 TAOK1 TAP1 TAPBP TARDBP TAX1BP1 TBC1D1 TBC1D22A TBC1D23 TBCB TBCE TBK1 TBL1XR1 TBL3 TCIRG1 TCOF1 TCP1 TEX10 TEX264 TFDP1 TFRC TGOLN2 THOC5 THOC6 THOC7 THOP1 THUMPD1 TIMELESS TIMM17A TIMM17B TIMM44 TIMP1 TKT TLE3 TLE4 TLK2 TLN1 TLN2 TM9SF2 TM9SF3 TM9SF4 TMCO1 TMED10 TMED3 TMED4 TMED9 TMEM109 TMEM131 TMEM14C TMEM160 TMEM214 TMEM33 TMEM43 TMEM50B TMEM59 TMEM65 TMEM97 TMF1 TMOD3 TMX1 TMX3 TMX4 TNS3 TOLLIP TOMM20 TOMM7 TOR1A TPD52L2 TPI1 TPR TPT1 TPX2 TRA2A TRA2B TRAF1 TRAP1 TRAPPC2L TRAPPC5 TRIM25 TRIM26 TRIM3 TRIM33 TRIM47 TRIO TRIOBP TRIP10 TRIP11 TRIP12 TRIP4 TRMT2A TRMT5 TRNT1 TRPS1 TRRAP TSC2 TSEN34 TSFM TSG101 TSPAN4 TSPO TSR1 TTC1 TTC33 TTC39B TTK TTLL12 TUBGCP2 TUFM TUSC3 TUT1 TWSG1 TXNDC12 TXNDC15 TXNDC17 TXNDC5 TXNL1 TXNL4A TYMS U2AF1 UBA1 UBA2 UBA3 UBA5 UBA6 UBAP2 UBAP2L UBE2A UBE2C UBE2D3 UBE2F UBE2G1 UBE2J2 UBE2M UBE2R2 UBE2S UBE2V1 UBE2Z UBE3A UBE3C UBE4A UBL3 UBL5 UBL7 UBLCP1 UBN2 UBP1 UBR4 UBR5 UBTF UBXN1 UBXN4 UCHL3 UCK2 UFC1 UFM1 UGP2 UNC45A UPF1 UPF2 UPRT UQCR10 UQCRC1 UQCRC2 UQCRQ URB1 UROD USE1 USO1 USP14 USP15 USP3 USP4 USP5 USP8 USP9X UTP14A UTP15 UTP20 UTP3 UTP6 VAC14 VAMP4 VAMP8 VAPA VAPB VAT1 VCPIP1 VDAC3 VMA12 VMA21 VMA22 VPS13C VPS13D VPS18 VPS25 VPS26B VPS28 VPS33A VPS35 VPS36 VPS41 VPS45 VPS4B VPS52 VPS53 VRK1 VTI1A VTI1B WAC WASF2 WBP2 WBP4 WDHD1 WDR18 WDR3 WDR37 WDR43 WDR44 WDR6 WDR70 WDR74 WDR75 WDR82 WDTC1 WIPI2 WLS WNK1 WTAP XPNPEP1 XPO1 XPO6 XRN1 XRN2 YEATS2 YIF1A YIF1B YIPF4 YME1L1 YPEL5 YTHDC1 YTHDF1 YTHDF2 YTHDF3 YWHAE YWHAG YWHAQ YY1 ZC3H11A ZC3H14 ZC3H15 ZC3H18 ZC3H7B ZC3HC1 ZCCHC8 ZFP91 ZFR ZFX ZMAT2 ZMAT3 ZMPSTE24 ZMYM2 ZRANB2 ZYG11B ZYX ZZEF1

Column: Table_6.XLSX-A_COAD-Symbol; Table_6.XLSX-B_Non-tumor_colon_tissue-Symbol
Caption: datasets, 2,357 genes with quantified mRNA and proteins were mapped to the stability groups (**Supplementary Table 6**)  Click here for additional data file
Genes (2353): AAAS AACS AARS1 ABCB7 ABCD3 ABCE1 ABCF1 ABCF3 ABHD10 ABHD12 ABHD14B ABI1 ABLIM1 ABR ACAA2 ACACA ACAD8 ACAD9 ACADM ACADS ACADSB ACADVL ACAP2 ACAT1 ACAT2 ACBD3 ACIN1 ACO1 ACO2 ACOT9 ACOX1 ACP1 ACP2 ACSF2 ACSL3 ACSL4 ACSL5 ACTA2 ACTB ACTG2 ACTL6A ACTN1 ACTN4 ACTR1A ACTR1B ACTR2 ACTR3 ACY1 ADAM10 ADAR ADD1 ADH5 ADK ADNP ADPGK ADRM1 ADSL ADSS2 AEBP1 AFG2A AFG3L2 AGA AGFG1 AGL AGPS AHCTF1 AHCY AHCYL1 AHNAK AHSA1 AIFM1 AIMP1 AIP AK1 AK2 AKAP1 AKR1A1 AKR1B10 ALAD ALCAM ALDH18A1 ALDH2 ALDH3A1 ALDH3A2 ALDH4A1 ALDH7A1 ALDH9A1 ALDOA ALG2 ALG5 ALOX5AP ALYREF AMACR AMPD2 ANK3 ANKFY1 ANKRD17 ANLN ANP32A ANP32B ANP32E ANXA1 ANXA11 ANXA2 ANXA3 ANXA4 ANXA5 ANXA6 ANXA7 AP1B1 AP1G1 AP1M1 AP1S1 AP2A1 AP2A2 AP2B1 AP2M1 AP2S1 AP3B1 AP3D1 AP3M1 APAF1 APEX1 APMAP APOBR APOOL APPL1 APRT ARCN1 ARF1 ARF4 ARF5 ARF6 ARFGAP1 ARFGAP2 ARFGAP3 ARFGEF1 ARFGEF2 ARFIP1 ARHGAP1 ARHGAP17 ARHGDIA ARHGDIB ARHGEF1 ARHGEF10L ARHGEF2 ARHGEF7 ARL1 ARL3 ARL6IP5 ARL8A ARL8B ARMC10 ARPC1A ARPC1B ARPC2 ARPC3 ARPC4 ARPC5 ARPC5L ARSA ASAH1 ASL ASNS ASPH ASPSCR1 ASS1 ATAD1 ATAD3A ATG7 ATIC ATL3 ATM ATOX1 ATP13A1 ATP1A1 ATP1B3 ATP2A2 ATP2B1 ATP6V0A1 ATP6V0D1 ATP6V1A ATP6V1B2 ATP6V1C1 ATP6V1E1 ATP6V1G1 ATP6V1H ATXN10 ATXN2L AUH AUP1 AVL9 B2M BAG2 BAG3 BAG6 BANF1 BASP1 BAX BAZ1B BCAP31 BCAS2 BCAT1 BCCIP BCKDHA BCL2L13 BCL2L15 BCLAF1 BGN BID BIN1 BIRC6 BLMH BLVRA BLVRB BOP1 BPNT1 BPTF BRAT1 BRD4 BRI3BP BRIX1 BSG BTF3 BUB3 BYSL BZW1 BZW2 C1QBP C3 C7 CAB39 CACYBP CAD CALD1 CALM1 CALR CALU CAMK2D CAMK2G CAND1 CAND2 CANX CAP1 CAPG CAPN1 CAPN2 CAPNS1 CAPRIN1 CAPZA2 CAPZB CARHSP1 CARM1 CARS1 CARS2 CASK CASP3 CASP6 CAST CAT CAV1 CBR3 CBR4 CBX1 CBX3 CBX5 CC2D1A CC2D1B CCAR1 CCDC124 CCDC22 CCDC25 CCDC47 CCNK CCS CCT2 CCT3 CCT4 CCT5 CCT6A CCT7 CCT8 CD14 CD151 CD2AP CD2BP2 CD44 CD47 CD63 CD74 CD81 CD9 CDC37 CDC42 CDC42BPB CDC5L CDC73 CDK1 CDK11B CDK12 CDK2 CDK4 CDK5 CDK5RAP3 CDK6 CDK9 CDKN2AIP CDV3 CEBPZ CFL1 CFL2 CHCHD3 CHD3 CHD4 CHERP CHMP1A CHMP2A CHMP3 CHMP4B CHMP5 CHORDC1 CHP1 CIAO1 CIAPIN1 CIRBP CISD1 CISD2 CKAP4 CKAP5 CLASP1 CLASP2 CLIC1 CLIC4 CLINT1 CLIP1 CLIP2 CLPP CLPTM1 CLPX CLTA CLTB CLTC CMAS CMC1 CMPK1 CNBP CNDP2 CNN2 CNN3 CNOT1 CNOT12 CNPY2 CNPY3 COA3 COASY COG1 COG2 COG5 COG6 COG7 COG8 COL1A1 COL1A2 COL4A1 COL4A2 COL5A1 COL5A2 COL6A1 COL6A2 COMMD6 COMT COMTD1 COPA COPB1 COPB2 COPE COPG1 COPG2 COPS2 COPS3 COPS4 COPS5 COPS6 COPS7A COPS7B COPS8 COPZ1 COQ5 COQ7 COQ9 CORO1B CORO1C COTL1 COX20 COX4I1 COX5A COX5B COX6A1 COX6B1 COX6C COX7A2 COX7C COXFA4 CP CPD CPNE1 CPNE3 CPOX CPPED1 CPSF1 CPSF2 CPSF3 CPSF6 CPSF7 CPT1A CPT2 CRAT CREBBP CRK CRKL CRYAB CS CSDE1 CSE1L CSNK1A1 CSNK2A1 CSNK2A2 CSNK2B CSRP1 CSRP2 CSTB CSTF2 CSTF3 CTBP1 CTBP2 CTDP1 CTNNA1 CTNNB1 CTNNBL1 CTNND1 CTSA CTSD CTSZ CTTN CUL1 CUL2 CUL3 CUL4A CUL4B CUTA CYB5B CYB5R1 CYB5R3 CYC1 CYFIP1 CYP20A1 CYRIB DAB2 DAD1 DAP3 DARS1 DAZAP1 DBI DBN1 DBNL DCPS DCTN2 DCTN3 DCTN4 DCTPP1 DDAH1 DDAH2 DDB1 DDI2 DDOST DDRGK1 DDT DDX1 DDX17 DDX18 DDX19A DDX21 DDX24 DDX27 DDX39B DDX3X DDX3Y DDX42 DDX46 DDX47 DDX5 DDX50 DDX6 DEK DENND4C DENR DERA DERL1 DHCR24 DHRS1 DHRS4 DHRS7 DHRS7B DHX15 DHX29 DHX30 DHX36 DHX9 DIABLO DIAPH1 DIAPH2 DIDO1 DIS3 DKC1 DLAT DLD DLG1 DLST DNAJA1 DNAJA2 DNAJA3 DNAJB1 DNAJB11 DNAJB6 DNAJC10 DNAJC11 DNAJC13 DNAJC2 DNAJC3 DNAJC7 DNAJC8 DNAJC9 DNM1 DNM1L DNMT1 DNPEP DOCK6 DOCK7 DPF2 DPM1 DPM3 DPP3 DPP7 DPY30 DPYSL2 DPYSL3 DRG1 DRG2 DSTN DTX3L DTYMK DUSP3 DUT DYNC1H1 DYNC1I2 DYNC1LI1 DYNC1LI2 DYNLL1 DYNLL2 DYNLRB1 EBNA1BP2 EBP ECHDC1 ECHS1 ECI1 ECI2 EDC4 EDF1 EEA1 EEF1A1 EEF1A2 EEF1B2 EEF1E1 EEF1G EEF2 EFHD2 EFTUD2 EGFR EHBP1L1 EHD1 EHD2 EHD4 EIF1 EIF1AX EIF1B EIF2A EIF2AK2 EIF2B1 EIF2B3 EIF2B4 EIF2B5 EIF2S1 EIF2S2 EIF3A EIF3B EIF3C EIF3D EIF3E EIF3F EIF3G EIF3H EIF3I EIF3K EIF3L EIF3M EIF4A1 EIF4A2 EIF4A3 EIF4B EIF4E EIF4G1 EIF4G2 EIF4H EIF5 EIF5A EIF5B EIF6 ELAVL1 ELMOD2 ELOVL1 ELP3 EMC2 EMC3 EMC4 EMC8 EMD EMG1 EML4 ENAH ENDOD1 ENO1 ENO3 ENOPH1 ENY2 EP300 EPB41 EPB41L1 EPB41L2 EPB41L3 EPHA2 EPHB2 EPHB4 EPHX1 EPN1 EPS15 EPS15L1 EPS8 EPS8L2 ERAP1 ERGIC1 ERH ERLIN1 ERLIN2 ERMP1 ERP29 ERP44 ESD ESYT1 ESYT2 ETF1 ETFA ETFB ETFDH ETHE1 EWSR1 EXOC1 EXOC2 EXOC3 EXOC4 EXOC5 EXOC6B EXOSC10 EXOSC2 EXOSC4 EXOSC6 EZR FABP5 FAF2 FAM114A1 FAM120A FAM162A FAM3C FAM91A1 FANCI FARSA FARSB FASN FASTKD4 FBL FBLIM1 FBLN2 FBN1 FCHO2 FDXR FEN1 FERMT2 FHIP1B FHL2 FILIP1L FIS1 FKBP10 FKBP11 FKBP15 FKBP1A FKBP2 FKBP3 FKBP4 FKBP5 FKBP8 FKBP9 FLAD1 FLII FLNA FLNB FLNC FLOT1 FLOT2 FN3KRP FNTA FOXK1 FRYL FSCN1 FTH1 FTSJ3 FUBP1 FUBP3 FUS FXR1 G3BP1 G3BP2 GADD45GIP1 GAK GALK1 GALK2 GALNT2 GALNT7 GANAB GAPVD1 GAR1 GART GATAD2A GATAD2B GBA1 GBE1 GBF1 GBP2 GCC2 GCLC GDI1 GDI2 GEMIN4 GEMIN5 GET3 GFM1 GFPT1 GFUS GIGYF2 GIPC1 GIT1 GIT2 GK GLB1 GLG1 GLIPR2 GLO1 GLOD4 GLRX GLRX3 GLRX5 GLS GLTP GLUD1 GLUL GMDS GMFB GMPPA GMPPB GMPR2 GMPS GNA11 GNA13 GNAI1 GNAI2 GNAI3 GNAO1 GNAQ GNAS GNB1 GNB2 GNB4 GNE GNG12 GNG5 GNL1 GNL3 GNPAT GNPNAT1 GNS GOLGA2 GOLGA3 GOLGA4 GOLGB1 GOLIM4 GOLM1 GOLPH3 GOLPH3L GOPC GORASP2 GOSR1 GOSR2 GOT1 GOT2 GPC4 GPD1L GPD2 GPHN GPRC5A GPX1 GPX4 GRB2 GRHPR GRPEL1 GRSF1 GRWD1 GSDMD GSK3B GSN GSPT1 GSR GSS GSTM2 GSTM3 GSTO1 GSTP1 GTF2F1 GTF2I GTF3C1 GTPBP1 GTPBP4 GUK1 GUSB GYS1 H1-0 H1-2 H2AX H2AZ2 H6PD HACL2 HADH HADHA HAGH HARS1 HARS2 HAT1 HCFC1 HDAC1 HDAC2 HDGF HDHD3 HDLBP HEATR1 HEATR5B HECTD1 HECTD3 HEXB HGS HIBADH HIBCH HIGD1A HINT1 HINT2 HIP1R HK1 HK2 HMGA1 HMGB2 HMGB3 HMGCL HMOX1 HMOX2 HNRNPA0 HNRNPA1 HNRNPA2B1 HNRNPA3 HNRNPAB HNRNPD HNRNPF HNRNPH1 HNRNPH2 HNRNPK HNRNPM HNRNPR HNRNPU HNRNPUL1 HOOK3 HP1BP3 HPCAL1 HS1BP3 HSD17B10 HSD17B11 HSD17B12 HSP90AA1 HSP90AB1 HSP90B1 HSPA14 HSPA2 HSPA4 HSPA4L HSPA5 HSPA8 HSPA9 HSPBP1 HSPD1 HSPE1 HSPG2 HSPH1 HTATIP2 HTRA2 HTT HUWE1 HYOU1 IAH1 IARS1 IARS2 IDE IDH1 IDH2 IDH3A IDH3B IDH3G IFI30 IFI35 IFITM3 IFRD1 IGBP1 IGF2BP1 IGF2BP2 IGF2BP3 IGF2R IGFBP7 IK ILF2 ILF3 ILK ILKAP IMMT IMPA1 IMPDH2 INF2 INPP1 INTS1 INTS3 INTS5 IPO4 IPO5 IPO7 IPO8 IPO9 IQGAP1 IQGAP3 IRF2BP2 ISG15 ISOC1 IST1 ITGA3 ITGAV ITGB1 ITGB5 ITPA ITPR1 ITPR3 IVD IWS1 JAGN1 JUP KANK2 KARS1 KDM1A KHDRBS1 KHSRP KIF13A KIF18B KIF1A KIF1C KIF2A KIF3C KIF5B KLC1 KLC2 KLC4 KPNA1 KPNA3 KPNA4 KPNA6 KPNB1 KRAS KRR1 KTN1 LACTB2 LAMA5 LAMB1 LAMB2 LAMC1 LAMP1 LAMP2 LAMTOR2 LANCL1 LAP3 LARP1 LARP4B LARS1 LARS2 LAS1L LASP1 LBR LCP1 LDHA LEMD2 LEMD3 LETM1 LGALS1 LGALS3 LGALS3BP LGALS8 LGALS9 LIG1 LIG3 LIMA1 LIMS1 LIN7C LIPA LLGL2 LMAN1 LMAN2 LMNA LMNB1 LMNB2 LMO7 LNPEP LONP1 LPCAT1 LPCAT4 LPP LRBA LRP1 LRPAP1 LRPPRC LRRC40 LRRC47 LRRC57 LRRC59 LRRFIP1 LRRFIP2 LRRK1 LSM14A LSM2 LSM4 LSM5 LSS LTA4H LUC7L LUC7L2 LXN LY75 LYAR LYPLA1 LYPLA2 LYPLAL1 LZIC LZTFL1 M6PR MACROD1 MACROH2A1 MAGOH MAGOHB MAGT1 MAN2A1 MANF MAOA MAP1B MAP1S MAP2K1 MAP2K2 MAP2K3 MAP2K6 MAP4 MAPK1 MAPK14 MAPK3 MAPK9 MAPRE1 MAPRE2 MAPRE3 MARCHF5 MARCKS MARCKSL1 MARK2 MAT2A MAT2B MATR3 MAVS MBD2 MBNL1 MBOAT7 MCCC1 MCCC2 MCM2 MCM3 MCM4 MCM5 MCM6 MCM7 MCTS1 MCU MDH1 MDH2 MDN1 ME1 ME2 METAP1 METAP2 MGMT MGST1 MGST2 MIEN1 MIF MIPEP MIX23 MKI67 MLEC MMS19 MOB1A MOGS MON2 MOV10 MPDU1 MPRIP MPST MRC2 MRPL1 MRPL11 MRPL12 MRPL13 MRPL14 MRPL15 MRPL16 MRPL17 MRPL19 MRPL20 MRPL21 MRPL22 MRPL24 MRPL28 MRPL3 MRPL37 MRPL38 MRPL39 MRPL4 MRPL40 MRPL41 MRPL43 MRPL44 MRPL46 MRPL47 MRPL49 MRPL50 MRPL9 MRPS14 MRPS16 MRPS17 MRPS18A MRPS18B MRPS2 MRPS22 MRPS23 MRPS25 MRPS27 MRPS28 MRPS30 MRPS31 MRPS34 MRPS35 MRPS5 MRPS7 MRPS9 MRRF MRTO4 MSH2 MSH6 MSN MTA1 MTA2 MTAP MTARC2 MTCH2 MTDH MTHFD1 MTOR MTPN MTX1 MTX2 MVD MVK MVP MYADM MYBBP1A MYCBP MYD88 MYH10 MYH9 MYL12A MYL6 MYL9 MYLK MYO18A MYO1B MYO1C MYO1E MYO5A MYO6 MYO9B MYOF NAA15 NAA25 NAA38 NAA50 NACA NAE1 NAMPT NANS NAP1L1 NAP1L4 NAPA NAPG NARS1 NASP NAT10 NCAPD2 NCBP1 NCEH1 NCKAP1 NCLN NCOA5 NCSTN NDRG1 NDRG3 NDUFA10 NDUFA11 NDUFA12 NDUFA13 NDUFA2 NDUFA3 NDUFA5 NDUFA6 NDUFA7 NDUFA8 NDUFA9 NDUFAB1 NDUFAF2 NDUFAF4 NDUFB10 NDUFB11 NDUFB3 NDUFB7 NDUFB8 NDUFB9 NDUFS1 NDUFS2 NDUFS3 NDUFS4 NDUFS5 NDUFS6 NDUFS7 NDUFS8 NDUFV1 NDUFV2 NECAP2 NEDD8 NEK9 NES NFKB1 NFS1 NFU1 NGDN NHERF1 NHLRC2 NHP2 NIF3L1 NIN NIPSNAP1 NIPSNAP3A NIT1 NIT2 NLN NME1 NMT1 NNT NOL6 NOL7 NOLC1 NONO NOP10 NOP2 NOP56 NOP58 NOP9 NPC2 NPEPPS NPLOC4 NPM1 NQO1 NRAS NSDHL NSF NSFL1C NSUN2 NT5C NT5C2 NUBP1 NUBP2 NUCB1 NUCB2 NUCLEOLIN NUDC NUDCD1 NUDT21 NUDT5 NUMA1 NUP107 NUP133 NUP153 NUP155 NUP160 NUP188 NUP205 NUP214 NUP43 NUP50 NUP54 NUP62 NUP85 NUP88 NUP93 NUTF2 OAT OCIAD1 OGDH OGDHL OGT OLA1 OPA1 OPTN ORC3 OSBP OSBPL8 OSTC OSTF1 OTUB1 OTUD7B OXA1L OXCT1 OXSR1 P4HB PA2G4 PABPC1 PABPC4 PABPN1 PACS1 PACSIN2 PAFAH1B1 PAFAH1B2 PAFAH1B3 PAICS PAIP1 PAK1 PAK2 PALLD PANK4 PAPOLA PAPSS1 PARK7 PARP1 PARP10 PARP4 PARVA PARVB PATL1 PBRM1 PCBP1 PCBP2 PCBP3 PCCB PCK2 PCM1 PCMT1 PCNA PCNP PCYOX1 PCYT1A PCYT2 PDAP1 PDCD10 PDCD11 PDCD4 PDCD5 PDCD6 PDCD6IP PDCL3 PDE12 PDHA1 PDHB PDHX PDIA3 PDIA4 PDIA5 PDIA6 PDK1 PDK3 PDLIM1 PDLIM5 PDLIM7 PDS5A PDS5B PDXDC1 PDXK PEBP1 PEF1 PELP1 PES1 PEX1 PEX11B PFAS PFDN1 PFDN2 PFDN5 PFDN6 PFKM PFKP PFN1 PFN2 PGAM1 PGAM5 PGD PGK1 PGLS PGM1 PGM2 PGM3 PGP PGRMC1 PGRMC2 PHB1 PHB2 PHF5A PHGDH PHLDB1 PI4KA PICALM PIGS PIGT PIN1 PITPNA PITRM1 PKM PLAA PLCB3 PLD3 PLEC PLEKHO2 PLIN2 PLIN3 PLOD1 PLOD2 PLOD3 PLP2 PLRG1 PLS3 PLSCR1 PLXNB2 PML PMM2 PMPCA PMPCB PMVK PNN PNP PNPT1 POFUT1 POGLUT1 POLD1 POLD2 POLDIP2 POLDIP3 POLR1A POLR1C POLR2A POLR2B POLR2C POLR2E POLR2H PON2 POR PPA1 PPA2 PPCS PPIB PPIC PPID PPIE PPIF PPIH PPIL1 PPM1A PPM1F PPM1G PPME1 PPP1CA PPP1CB PPP1R10 PPP1R12A PPP1R14B PPP1R7 PPP2CA PPP2R1A PPP2R1B PPP2R2A PPP2R5C PPP2R5D PPP2R5E PPP3CA PPP4C PPP5C PPP6C PPP6R1 PPP6R3 PPT1 PRAF2 PRDX1 PRDX2 PRDX3 PRDX4 PRDX5 PRDX6 PREB PREP PRKAA1 PRKAB1 PRKACA PRKACB PRKAG1 PRKAR1A PRKAR2A PRKAR2B PRKCD PRKCSH PRKDC PRKRA PRMT1 PRMT5 PROCR PRP4K PRPF19 PRPF3 PRPF31 PRPF4 PRPF40A PRPF6 PRPF8 PRPS1 PRPS2 PRPSAP1 PRPSAP2 PRRC2C PRUNE2 PSAP PSAT1 PSIP1 PSMA1 PSMA2 PSMA3 PSMA4 PSMA5 PSMA6 PSMA7 PSMB1 PSMB10 PSMB2 PSMB3 PSMB4 PSMB6 PSMC1 PSMC2 PSMC3 PSMC4 PSMC5 PSMC6 PSMD1 PSMD10 PSMD11 PSMD12 PSMD13 PSMD14 PSMD2 PSMD3 PSMD5 PSMD6 PSMD7 PSMD8 PSMD9 PSME1 PSME2 PSME3 PSMF1 PSMG1 PSPC1 PTBP1 PTBP2 PTBP3 PTCD3 PTGES2 PTGES3 PTGFRN PTGIS PTGR1 PTGR3 PTK2 PTK7 PTMA PTP4A2 PTPN1 PTPN11 PTPN23 PTPRA PTRH2 PUF60 PURA PURB PUS1 PUS7 PWP2 PXDN PXN PYCR2 PYGB QDPR RAB10 RAB11B RAB13 RAB14 RAB18 RAB1A RAB1B RAB21 RAB2A RAB31 RAB32 RAB33B RAB34 RAB35 RAB3GAP1 RAB3GAP2 RAB5A RAB5B RAB5C RAB6A RAB8A RAB8B RABAC1 RABGGTA RABL3 RAC1 RAC3 RAD21 RAD23B RAD50 RAE1 RAI14 RALA RALB RALY RAN RANBP1 RANBP2 RANBP3 RANGAP1 RAP1A RAP1B RAP1GDS1 RAP2B RAP2C RARS1 RAVER1 RBBP4 RBBP7 RBM10 RBM12 RBM14 RBM15 RBM17 RBM25 RBM27 RBM28 RBM3 RBM39 RBM4 RBM42 RBM8A RBMX RBMXL1 RBP1 RCC1 RCC2 RCN1 RCN2 RCN3 RDH11 RDH13 RDH14 RDX REEP5 REEP6 RELA RER1 RFC2 RFC4 RGS10 RHEB RHOA RHOB RHOC RHOG RHOT1 RIC8A RIPK1 RNASEH2C RNF114 RNH1 RNPEP RNPS1 ROCK1 ROCK2 ROMO1 RP2 RPA1 RPA2 RPA3 RPE RPF2 RPIA RPL13 RPL13A RPL14 RPL15 RPL18 RPL18A RPL22 RPL22L1 RPL23 RPL26 RPL27A RPL30 RPL31 RPL32 RPL38 RPL4 RPL6 RPL7 RPL7A RPL8 RPLP0 RPLP1 RPLP2 RPN1 RPN2 RPRD1B RPRD2 RPS10 RPS11 RPS14 RPS15 RPS15A RPS16 RPS19 RPS20 RPS21 RPS24 RPS25 RPS26 RPS27A RPS27L RPS29 RPS3 RPS4X RPS5 RPS6KA1 RPS6KA3 RPS6KA4 RPS7 RPS8 RPS9 RPSA RRAS RRBP1 RRM1 RRM2 RRP12 RRS1 RSL1D1 RSU1 RTCA RTN3 RTN4 RUFY1 RUVBL1 RUVBL2 S100A10 S100A11 S100A13 S100A4 S100A6 SACK1H SACM1L SAE1 SAFB2 SAMHD1 SAMM50 SAR1A SAR1B SARNP SART1 SART3 SBDS SCAF4 SCAF8 SCAMP2 SCAMP3 SCCPDH SCFD1 SCO1 SCP2 SCPEP1 SCRIB SCYL1 SCYL2 SDC1 SDCBP SDF2L1 SDF4 SDHA SDHB SEC11A SEC11C SEC13 SEC16A SEC22B SEC23A SEC23B SEC23IP SEC24A SEC24B SEC24C SEC24D SEC31A SEC61A1 SEC61B SEC63 SEL1L SEPHS1 SERBP1 SERPINB9 SERPINF1 SERPINH1 SET SF1 SF3A1 SF3A2 SF3A3 SF3B1 SF3B2 SF3B3 SF3B4 SF3B5 SFPQ SFXN1 SFXN3 SGPL1 SGTA SH3BGRL SH3BP1 SH3GL1 SH3GLB1 SH3KBP1 SHMT1 SHMT2 SIN3B SKIC2 SKIC3 SKIC8 SLC12A2 SLC16A1 SLC25A1 SLC25A10 SLC25A11 SLC25A12 SLC25A13 SLC25A20 SLC25A22 SLC25A24 SLC25A3 SLC25A4 SLC25A5 SLC27A4 SLC2A1 SLC30A7 SLC35B2 SLC39A11 SLC3A2 SLC44A2 SLC75A1 SLIRP SLK SLTM SMAD2 SMAD3 SMAP1 SMARCA4 SMARCA5 SMARCC1 SMARCC2 SMARCE1 SMC1A SMC3 SMC4 SMCHD1 SMG6 SMPD4 SMS SMTN SMU1 SNAP23 SNAPIN SND1 SNF8 SNRNP200 SNRNP40 SNRNP70 SNRPA SNRPA1 SNRPB SNRPB2 SNRPC SNRPD1 SNRPD2 SNRPD3 SNRPF SNRPG SNTB2 SNW1 SNX1 SNX12 SNX2 SNX27 SNX3 SNX4 SNX5 SNX6 SNX9 SOD1 SOD2 SON SORBS3 SORD SPAG9 SPARC SPCS2 SPCS3 SPR SPTBN1 SPTLC1 SPTLC2 SQSTM1 SRC SRI SRM SRP14 SRP68 SRP72 SRP9 SRPK1 SRPRB SRRM1 SRRT SRSF1 SRSF11 SRSF2 SRSF3 SRSF4 SRSF5 SRSF6 SRSF7 SRSF9 SSB SSBP1 SSR1 SSR3 SSR4 SSRP1 ST13 STAM STAM2 STAT1 STAT3 STAT5A STAT6 STAU1 STIM1 STING1 STIP1 STK10 STK24 STK25 STK3 STK39 STK4 STMN1 STOM STOML2 STRAP STRBP STRN STRN4 STT3A STT3B STUB1 STX12 STX7 STXBP3 SUB1 SUCLA2 SUCLG1 SUCLG2 SUGT1 SUMF2 SUN2 SUPV3L1 SURF4 SWAP70 SYAP1 SYMPK SYNCRIP SYNE1 SYNE2 SYNGR2 TACO1 TAF15 TAGLN2 TALDO1 TAP1 TAP2 TAPBP TARDBP TARS1 TARS2 TAX1BP1 TAX1BP3 TBC1D15 TBC1D4 TBC1D9B TBCA TBCB TBCC TBCD TBK1 TBL1XR1 TBL2 TBL3 TCEA1 TCERG1 TCOF1 TCP1 TECR TEP1 TES TEX10 TEX264 TFAM TFG TFRC TGFB1I1 THOC2 THOC6 THOP1 THRAP3 THUMPD1 THYN1 TIAL1 TIMCC TIMM13 TIMM44 TIMM50 TIMM8B TIMM9 TIMP1 TIPRL TJP1 TJP2 TKT TLN1 TLN2 TM9SF2 TM9SF3 TM9SF4 TMCO1 TMED1 TMED10 TMED2 TMED3 TMED4 TMED5 TMED9 TMEM109 TMEM11 TMEM14C TMEM165 TMEM214 TMEM33 TMEM43 TMOD3 TMPO TMSB10 TMX1 TMX2 TMX3 TNPO1 TNPO2 TNPO3 TNS3 TOLLIP TOMM20 TOMM22 TOMM40 TOMM7 TOP1 TOP2A TOP2B TOR1AIP1 TOR1AIP2 TOR3A TPD52 TPD52L2 TPI1 TPM4 TPR TPRKB TPT1 TRA2A TRA2B TRAM1 TRAP1 TRAPPC3 TRIM25 TRIM28 TRIOBP TRIP10 TRIP12 TRMT10C TRMT112 TRMT5 TRNT1 TRRAP TSFM TSG101 TSLIG3A TSLIG3B TSN TSPO TSR1 TTC19 TTLL12 TUBA1C TUBA4A TUBB2B TUBB6 TUBG1 TUBGCP2 TUFM TWF1 TWF2 TXLNA TXN2 TXNDC12 TXNDC17 TXNDC5 TXNL1 TXNRD1 U2AF1 U2AF2 U2SURP UACA UAP1 UBA1 UBA2 UBA3 UBA6 UBAP2L UBE2A UBE2C UBE2D3 UBE2I UBE2K UBE2L3 UBE2L6 UBE2M UBE2R2 UBE2V1 UBE3A UBE3C UBE4A UBL4A UBL5 UBQLN1 UBQLN2 UBQLN4 UBR2 UBR3 UBR4 UBR5 UBTF UBXN1 UBXN4 UBXN6 UBXN7 UCHL3 UCHL5 UFC1 UFL1 UFM1 UFSP2 UGDH UGGT1 UGGT2 UGP2 UMPS UNC45A UPF1 UPF2 UQCR10 UQCRB UQCRC1 UQCRC2 UQCRFS1 UQCRH UQCRQ URB1 UROD USO1 USP10 USP14 USP15 USP24 USP39 USP47 USP5 USP7 USP9X UTP14A UTP20 UTRN VAC14 VAMP2 VAMP3 VAMP8 VAPA VAPB VARS1 VARS2 VASP VAT1 VBP1 VCL VDAC1 VDAC2 VDAC3 VPS11 VPS13C VPS25 VPS26A VPS28 VPS29 VPS33A VPS33B VPS35 VPS36 VPS37B VPS45 VPS4A VPS4B VPS51 VPS52 VPS53 VRK1 VTI1B VWA5A VWA8 WARS1 WASF2 WASL WBP11 WBP2 WDR1 WDR11 WDR12 WDR36 WDR43 WDR44 WDR5 WDR74 WDR82 XAB2 XPNPEP1 XPNPEP3 XPO1 XPO4 XPO5 XPOT XRCC4 XRCC5 XRCC6 XRN2 YARS1 YARS2 YBX1 YKT6 YME1L1 YTHDF2 YTHDF3 YWHAB YWHAE YWHAG YWHAH YWHAQ YWHAZ ZC3H11A ZC3H15 ZC3H4 ZC3HAV1 ZCCHC8 ZFPL1 ZFR ZMPSTE24 ZW10 ZYX ZZEF1
